Source: Rummagene, which extracts columns of genes from supplementary tables. Genes are given as human symbols even where the study used another organism, and not in the table's order.

Genes (27): CAPZB PRDX2 RANBP1 CIAPIN1 VCP TMOD3 ANXA3 TUBB CKB EMD KRT8 PHB1 EEF1D PCNA HIBADH VIM NME1 KRT18 STMN1 PARK7 ATP5PD GRB2 HSPD1 BAG5 DNPH1 GSTP1 MYL6
Column: 1477-5956-9-35.nxml--Gene_name
Caption: nine protein-spot maps (Figure 2B left); 33 nonredundant proteins were identified by MS (Table **1**)  Identification of differential phosphoproteins in EGF-stimulated and unstimulated NPC CNE2 cells by 2-D DIGE and MSVCPHSP7CKRT8BAG5TUBBVIMhnRNPKHSP60PCNACAPZBRSSACKBEMDhnRNP C1/C2ATP5HPHBEEF1DCIAPIN1ANXA3GSTP1KRT18RANBP1TMOD3MYL6NME1HSP27GRB2PRDX2RCLPARK7HIBADHSTMN1

Paper: PMC3141626
